Paper: PMC8292595
Gene lists read by software from the paper's tables and supplementary files (Rummagene). Names were converted to human gene symbols, whatever the organism studied; row order is not kept.

Column: annrheumdis-2020-219760supp002.xlsx-Supplemental_table_3-Unnamed_1; annrheumdis-2020-219760supp002.xlsx-Supplemental_table_3-Unnamed_2
Genes (13): AQP1, CD74, COL1A1, GPNMB, IGFBP7, ITGAM, KYNU, LAPTM5, LCP2, LY96, PLEK, S100A4, TAGLN2
